Gene lists read by software from the paper's tables and supplementary files (Rummagene). Names were converted to human gene symbols, whatever the organism studied; row order is not kept.

Genes (38): HDAC1, P2RX3, MMP2, CTRC, RAPGEF4, MMP9, FLT3, P2RX4, IMPDH2, APP, HDAC8, DDX3X, KDR, MTNR1B, EBP, PPIA, TGM2, MMP1, PDGFRB, CMA1, SNCA, FLT1, P2RX1, RELA, MAOB, PRKCQ, KIF11, SIGMAR1, NR1H3, MAPT, MTNR1A, NR1H2, F2, CTSG, HSD17B3, ELANE, PLK4, RET
Column: 12672_2025_3995_MOESM3_ESM.xlsx-carbamazepine-Swiss

Genes (9): GRIN1, P2RX4, GRIN2A, BCHE, KYAT3, P2RX1, NOX1, AADAT, GRIN2B
Column: 12672_2025_3995_MOESM3_ESM.xlsx-carbamazepine-SEA

Genes (114): CHRNA3, DUSP3, SHBG, SHH, RARB, PLA2G5, CNR2, RIPK2, PTGS2, CHRND, HSD17B3, ESRRA, SAE1, SRD5A2, KCNK2, SLC6A2, NR4A2, SIGMAR1, PTGFR, MIF, RORA, HTR2A, FEN1, RORC, RARA, HTR2C, OPRD1, ESR1, PGR, MCHR1, PTGS1, MAOA, DNMT1, DRD4, CES1, RXRA, CHRNG, TYMS, S1PR3, CASP9, SLC6A3, STS, OPRK1, HTR2B, MAOB, ELANE, RAC1, CYP24A1, TBXA2R, CHRNB2, THRA, PLA2G2A, CHRNB1, FABP4, DRD2, OPRM1, CYP26A1, NR1H3, CHRNA4, MMP9, CNR1, ERCC5, ALOX5, HRH3, CES2, ESRRB, HNF4A, ALOX12, POLA1, ESR2, HDAC1, S1PR4, RXRG, HAO1, CDK1, HTR6, GRM5, SRD5A1, MMP2, GPER1, TERT, HSD17B1, ALOX15, S1PR2, RARG, CHRNB4, F2, NR3C1, F10, CYP19A1, DRD3, THRB, AKR1C3, MMP13, ACHE, KAT2B, CYP26B1, CDC25A, ELAVL1, RXRB, HSD11B1, FABP3, NR2E3, ADCY10, HTR5A, FOLH1, AR, EP300, CDC25B, NR1H2, SLC6A4, S1PR5, BCL2L1, MMP12
Column: 12672_2025_3995_MOESM3_ESM.xlsx-tonalide-Allgene

Genes (104): CDC25B, RXRA, HAO1, EP300, CYP24A1, ESR2, RARG, CHRNA4, SRD5A1, HTR5A, SHH, HSD11B1, CHRNB1, STS, SIGMAR1, ESRRA, KCNK2, RARB, AKR1C3, HTR2B, OPRD1, CDK1, OPRK1, MMP12, CYP26B1, CHRNG, MMP2, CNR2, HNF4A, MMP9, RXRB, ACHE, SAE1, NR3C1, S1PR4, CES2, CHRNB2, ELANE, RARA, GPER1, CHRNB4, CHRNA3, MCHR1, OPRM1, HTR2C, SLC6A3, MMP13, PGR, DRD3, CHRND, FABP3, ADCY10, RXRG, SLC6A2, ELAVL1, F10, BCL2L1, TYMS, CYP19A1, AR, THRA, HSD17B1, DRD2, DRD4, NR1H2, PTGFR, CES1, RORC, NR1H3, SHBG, HDAC1, ALOX12, MAOA, ERCC5, POLA1, FOLH1, S1PR3, ALOX15, PLA2G5, TBXA2R, FABP4, DUSP3, KAT2B, HRH3, CDC25A, FEN1, HSD17B3, SRD5A2, PLA2G2A, ESRRB, S1PR5, SLC6A4, ESR1, PTGS1, HTR2A, CNR1, MAOB, THRB, GRM5, F2, PTGS2, CYP26A1, ALOX5, HTR6
Column: 12672_2025_3995_MOESM3_ESM.xlsx-tonalide-Swiss

Genes (9): RXRB, RXRG, NR4A2, RARB, RXRA, RARA, CYP26B1, HNF4A, RARG
Column: 12672_2025_3995_MOESM3_ESM.xlsx-tonalide-SEA

Genes (17): RARA, DNMT1, OPRK1, RORA, RARB, RARG, CDC25B, RIPK2, RXRB, CASP9, MIF, RAC1, TERT, S1PR2, NR2E3, RXRG, RXRA
Column: 12672_2025_3995_MOESM3_ESM.xlsx-tonalide-TargetNet

Genes (130): HTR6, RORA, HTR1A, ESR2, ADRB2, HRH2, CHRM3, SLC6A13, HRH1, PSMB1, CHRNA10, ADRA2A, THRB, PSMB5, PGR, RARB, QDPR, SIGMAR1, KCNH2, DHCR7, ESR1, OPRM1, CHRM1, MAOB, ESRRB, PLIN5, ADRA1D, DRD2, NQO2, CHRNA7, AR, PLD1, ADORA1, PLA2G4B, ADORA2A, TLR9, UTS2R, PHLPP2, MNAT1, DRD3, ESRRA, OPRK1, STS, PPARG, CYP19A1, SCN5A, F3, HTR2A, THRA, RARG, JAK2, CHRNA9, HDAC6, CDK1, ADRA2B, ABCG2, S100B, EGFR, ADORA3, FYN, PPARA, GALR3, SLC6A2, FDFT1, ADRA1B, OPRD1, TACR2, KIF11, ESRRG, TUBB1, CYP1B1, PTGS1, SLC22A3, SCN2A, TBXAS1, ALOX5, HDAC1, ADRB1, APP, SCN8A, ERBB2, CNR1, ADRA2C, SCN4A, MCL1, CHRM2, TACR1, CHRM4, ABCB1, ADRA1A, ADRB3, LSS, EBPL, CHRM5, FDPS, CYSLTR1, AKR1B1, LCK, HTR2C, CYP3A4, PLD2, EBP, SAT1, CYP2C19, TNK2, PSMB2, SLC6A4, DRD4, NR3C1, PTGS2, SLC6A3, HSF1, SLC47A2, ACHE, DRD5, TAAR1, HRH3, FAAH, MPO, AHR, LTA4H, ALOX5AP, HTR2B, RELA, DRD1, PPARD, PTGER3, BCHE, MAOA, PARP10
Column: 12672_2025_3995_MOESM3_ESM.xlsx-tamoxifen-Allgene

Genes (100): CHRM1, ADORA1, SIGMAR1, HTR2C, PTGS2, ADORA3, OPRK1, APP, F3, CHRM2, AKR1B1, PGR, ADRA1A, PPARG, CYSLTR1, ADRB1, SCN4A, TAAR1, HRH3, PLD1, ADRA2B, MAOB, TBXAS1, PTGER3, SLC6A2, AR, ACHE, ADRA1B, SLC6A3, EBPL, CHRM5, ESR2, PLD2, FDFT1, PSMB1, LTA4H, PTGS1, LCK, ALOX5, DRD4, SLC6A13, ALOX5AP, HDAC1, BCHE, ADRB2, HTR6, ADORA2A, HTR2A, DRD1, CNR1, EBP, NQO2, ADRB3, HRH2, OPRM1, HTR2B, MPO, PSMB5, STS, FYN, CDK1, ESRRG, SLC6A4, ADRA2C, RARB, RELA, KIF11, CHRNA7, RARG, HDAC6, ABCG2, TUBB1, KCNH2, JAK2, ADRA2A, DRD5, ESRRA, DHCR7, PPARD, TACR1, CYP19A1, CHRM4, ABCB1, AHR, ERBB2, EGFR, PSMB2, ADRA1D, PPARA, CYP1B1, DRD2, TACR2, OPRD1, HTR1A, CHRM3, NR3C1, ESR1, DRD3, MAOA, QDPR
Column: 12672_2025_3995_MOESM3_ESM.xlsx-tamoxifen-Swiss

Genes (41): HRH1, SLC22A3, UTS2R, DHCR7, ESR1, CHRNA9, HSF1, CYP3A4, CHRNA10, PLA2G4B, PPARG, SCN2A, ESRRG, LTA4H, FAAH, S100B, PARP10, CYP19A1, PPARA, ESRRB, PSMB5, ESR2, EBP, THRB, RARB, SLC47A2, TNK2, LSS, PSMB2, PSMB1, ESRRA, HRH3, HRH2, CYP2C19, SCN8A, PHLPP2, MNAT1, FDPS, SIGMAR1, THRA, SAT1
Column: 12672_2025_3995_MOESM3_ESM.xlsx-tamoxifen-SEA

Genes (14): ESR2, DRD5, HRH2, SCN5A, MCL1, HRH1, TLR9, KCNH2, ABCG2, ESR1, RORA, HRH3, PLIN5, GALR3
Column: 12672_2025_3995_MOESM3_ESM.xlsx-tamoxifen-TargetNet

Genes (44): BRS3, AGTR1, GCGR, ACHE, MMP14, PCSK7, PABPC1, MMP3, S1PR2, SLC33A1, HSD11B1, PCSK2, F2, GP6, PCSK6, CCR5, GHSR, EDNRA, CTSD, HTR5A, AGTR2, DPP4, CASR, CDC25B, AHR, FASN, NPY1R, KNG1, BDKRB1, MMP9, HSD11B2, PCSK1, FURIN, BACE2, BACE1, PROC, NPY5R, MMP2, PCSK5, GRM2, C3AR1, POLI, POLK, MMP13
Column: 12672_2025_3995_MOESM3_ESM.xlsx-irbesartan-Allgene

Genes (34): MMP9, PCSK1, EDNRA, DPP4, PCSK7, BACE1, KNG1, CTSD, PCSK6, HSD11B2, GHSR, CASR, BDKRB1, AGTR1, PCSK5, ACHE, PCSK2, MMP2, MMP3, HSD11B1, HTR5A, FURIN, FASN, MMP14, F2, GCGR, AGTR2, MMP13, NPY5R, PABPC1, PROC, NPY1R, CCR5, BACE2
Column: 12672_2025_3995_MOESM3_ESM.xlsx-irbesartan-Swiss

Genes (9): POLI, AGTR1, SLC33A1, AGTR2, EDNRA, BRS3, GP6, C3AR1, POLK
Column: 12672_2025_3995_MOESM3_ESM.xlsx-irbesartan-SEA

Genes (6): AHR, AGTR2, AGTR1, S1PR2, GRM2, CDC25B
Column: 12672_2025_3995_MOESM3_ESM.xlsx-irbesartan-TargetNet

Genes (178): RBBP9, PARP15, MDH2, SLC6A2, FTO, CA2, PTGES, POLA1, PRKCA, SERPINE1, PHLPP2, DAO, MCL1, CA4, ERN1, CXCL12, NEK2, HRH3, SRC, GABRA5, SQLE, TYR, AKR1C1, NMUR2, CYP1A2, LOXL2, LNPEP, PLA2G4A, CYP2C19, PPARG, YARS1, CA6, KDM4A, CASP9, WDR5, ESRRB, AKR1C4, ESRRG, FYN, CA7, CA1, HSP90AA1, HGFAC, BCL2L1, PRKCE, HDAC3, KDM6B, TAS2R14, PTPRC, KDM4C, POLB, HSD17B1, KIF11, RARA, MET, HDAC6, ALB, AURKB, CA12, SENP7, MGLL, NQO2, PTGS1, TTR, KLF5, AKR1C2, PLA2G4B, NNMT, GSK3A, RAC1, GALR3, IGF1R, TPMT, AXL, PCNA, AKR1B1, DHFR, RORA, SLC6A3, BACE1, CA5A, ACHE, TAAR1, CES2, FOLH1, CTBP2, HTR3A, EGFR, PDK3, CTSG, MB, ABAT, APOBEC3A, CA5B, CDC25B, CA3, SPR, MMP12, S1PR2, DPP4, GFER, IL2, ESR1, CA9, KDR, SLC22A12, STS, NLRP1, PARP1, SCN8A, METAP2, ALDH5A1, HSD17B3, LDHB, CA14, MAOA, S1PR4, ERAP2, ALOX5, PRTN3, SLC6A4, PTPN1, TYMS, RARG, GPR35, UQCRB, KDM4E, MAOB, PARP16, TLR9, CYP2C9, RIPK2, RARB, PDK4, AKR1C3, ABCG2, TERT, SRD5A2, LDHA, TBXAS1, ALK, DNMT1, CA13, ACR, PTK2, ESR2, FDFT1, ALPL, LCK, DUS3L, TRPM8, CELA1, PRKCH, ELANE, MMP9, KDM3A, NR2E3, CNR2, COMT, CES1, PLIN5, MDH1, PRSS1, HNF4A, PTGS2, GLRA2, PTPN2, PARP10, MIF, HCAR2, AHR, AKR1B10, HIF1A, PLIN1, TUBB1, FUT7, CYP21A2, PRKCD
Column: 12672_2025_3995_MOESM3_ESM.xlsx-methylparaben-Allgene

Genes (100): ELANE, ERN1, CA2, ALB, KDM4A, ALK, CA5B, TPMT, BCL2L1, SRC, TTR, FTO, PPARG, FUT7, HSD17B1, SQLE, TBXAS1, KDM4E, DPP4, AKR1B10, KDM4C, POLB, PTPN2, PTGS2, NEK2, SLC6A2, CA9, CA6, TUBB1, AURKB, FYN, SLC6A4, ACR, MAOB, FOLH1, HSP90AA1, TYMS, AKR1C1, CNR2, DHFR, TRPM8, POLA1, SLC6A3, ABAT, PLA2G4A, LDHA, IGF1R, KDM6B, STS, GPR35, RARB, EGFR, CA12, PTPRC, COMT, CA1, PARP1, LDHB, AKR1C2, PHLPP2, PTGES, AKR1C3, CA4, BACE1, AXL, PRKCD, DAO, ESR2, CA7, ALOX5, ESR1, PLA2G4B, PTGS1, HGFAC, KDR, MAOA, KDM3A, HTR3A, AKR1B1, FDFT1, CA13, PRKCA, CA14, CA3, MCL1, ALDH5A1, RARA, PTK2, ACHE, PTPN1, CA5A, TYR, SRD5A2, LCK, SERPINE1, RARG, HRH3, PRSS1, MET, HCAR2
Column: 12672_2025_3995_MOESM3_ESM.xlsx-methylparaben-Swiss

Genes (73): PARP15, PARP16, PRKCE, MDH2, CYP2C19, CYP1A2, CA7, PHLPP2, CYP2C9, CA2, SCN8A, SPR, YARS1, ESRRB, KDM4E, CTBP2, CELA1, MIF, MDH1, TAS2R14, NNMT, CES2, AKR1C3, HGFAC, NMUR2, ACR, NQO2, HSD17B3, IL2, ESRRG, APOBEC3A, FUT7, METAP2, TYR, PCNA, WDR5, ESR1, ERAP2, CXCL12, ERN1, NLRP1, ESR2, HIF1A, LNPEP, CA6, CA1, ALDH5A1, KLF5, ABAT, CA14, CA12, KDM3A, GFER, SLC22A12, CES1, TPMT, ALPL, PRKCH, CA3, GABRA5, RBBP9, PDK4, PARP10, PDK3, AKR1C4, UQCRB, PRSS1, PRTN3, LOXL2, MB, CA9, SENP7, TTR
Column: 12672_2025_3995_MOESM3_ESM.xlsx-methylparaben-SEA

Genes (168): CA14, AXL, SLC22A8, UTS2R, ESRRB, RORA, CA5A, CHRNA7, CHRNA5, YARS1, HGFAC, SIGMAR1, SENP1, PLG, AKR1C2, ABCG2, SLC22A12, PLA2G2D, PTK2, ALOX5, TRPV1, NLRP1, KLF5, SHBG, KAT2A, CNR2, CELA1, MAOA, ALK, CYP19A1, HCAR2, PARP16, CHRND, CA6, FUT7, ELANE, ESRRG, PLA2G4A, CTBP2, FOLH1, POLA1, PABPC1, PARP10, ERN1, S1PR2, IGF1R, SRC, CA4, LNPEP, ESR1, FFAR1, SENP7, KDR, TYR, PRKCA, ERAP2, GSK3A, PARP15, LDHA, ABAT, GSTM2, PLIN5, TLR9, FDFT1, AKR1B1, AR, SMAD3, TYMS, POLB, GPR35, F10, PRKCD, CA2, CXCL12, PRSS1, SLC6A3, KLKB1, CHRNA4, MGLL, PTPN2, CA3, PIN4, PLAU, PHLPP2, BACE1, BCL2L1, DHFR, ACR, PRKCG, GALR3, KCNK2, CA1, DRD5, PHOSPHO1, PRKCH, RARA, HSP90AA1, CA9, DUS3L, PTPN1, TTR, SERPINE1, HSD17B3, AURKB, STS, TLR1, BCHE, PTGS2, AKR1B10, RARG, CA7, PTPRC, CA5B, SCN8A, TRPM8, CES2, RARB, LOXL2, PTGS1, CA12, PLA2G4B, CHRM2, NQO2, CHRNB2, CNR1, AHR, CTSG, KCNH2, SLC29A1, KDM4C, MAOB, KDM4A, F2, SRD5A2, MET, MB, S1PR4, ACHE, PPARG, TPMT, CA13, ESR2, SQLE, SLC6A2, ALDH5A1, HRH3, MIF, AKR1C1, CDC25B, CASP9, MDH2, DAO, PRTN3, MCL1, LDHB, CYP21A2, TBXAS1, SLC47A1, SLC22A2, TERT, NMUR2, NEK2, AKR1C3, TUBB1, RIPK2, KIF11, S1PR5, SCN3A
Column: 12672_2025_3995_MOESM3_ESM.xlsx-propylparaben-Allgene

Genes (101): SLC29A1, CA4, AKR1C1, PLAU, KLKB1, CNR2, HCAR2, KDR, KDM4A, BCL2L1, CHRNB2, DAO, POLB, CHRNA7, SHBG, CHRNA4, MAOA, AKR1B10, DHFR, MAOB, HRH3, PTK2, CA5A, RARG, SLC47A1, PRKCA, TBXAS1, KDM4C, PRSS1, CA6, SLC6A3, PLG, ESR1, IGF1R, SIGMAR1, PTGS1, TTR, TRPM8, PLA2G4A, CA14, KCNH2, RARA, CA3, MCL1, STS, SRC, BACE1, AR, TYMS, SLC6A2, TUBB1, AURKB, CA7, ERN1, CA9, CA2, TYR, ELANE, PTGS2, ALOX5, AXL, ALK, CA1, AKR1C2, PLA2G4B, PTPRC, NEK2, AKR1B1, RARB, CNR1, BCHE, SLC22A2, UTS2R, TRPV1, LDHB, FUT7, PTPN2, POLA1, ESR2, SQLE, F2, PHLPP2, PTPN1, SERPINE1, SRD5A2, CA12, AKR1C3, FFAR1, HSP90AA1, ACR, CA13, CA5B, PPARG, F10, ACHE, TPMT, MET, PRKCD, KCNK2, FDFT1, LDHA
Column: 12672_2025_3995_MOESM3_ESM.xlsx-propylparaben-Swiss

Genes (68): HGFAC, ESRRB, CELA1, CA2, TLR1, SENP1, SENP7, PABPC1, CYP19A1, SMAD3, CA1, MIF, PLA2G4B, TYR, CA14, CA12, SLC22A8, CES2, AKR1B10, MB, SERPINE1, ESR1, PRSS1, LOXL2, KAT2A, CA5A, PRTN3, ACR, ALDH5A1, CA7, CHRNA5, LNPEP, ESRRG, STS, CXCL12, CA3, HSD17B3, PIN4, PHLPP2, CA6, CTBP2, PARP16, NLRP1, GSTM2, SLC22A12, RARB, ERAP2, PARP10, RARA, SCN8A, PRKCG, NQO2, PRKCA, CHRND, NMUR2, ESR2, PHOSPHO1, YARS1, CHRM2, ABAT, PRKCH, PARP15, CA5B, CA9, MDH2, SCN3A, KLF5, PLA2G2D
Column: 12672_2025_3995_MOESM3_ESM.xlsx-propylparaben-SEA

Genes (117): NOS2, SLC18A3, CHRM2, LTA4H, LSS, CHRM4, HCRTR2, MAOA, DRD4, GALR1, HSD17B2, HTR1A, CHRM3, RORC, HTR1B, EDNRB, PDE5A, CYP1A2, SLC6A2, GRK2, CCR1, OPRD1, CHRM5, PIM1, HRH3, ABCB1, CCR3, MEN1, ADRA2A, ALOX15, OPRL1, HTR1D, CNR2, DRD5, AKT1, MTNR1B, CLK4, GRIN2B, CHRNA3, HCRTR1, HRH1, CHRNA4, ACACB, ADRB3, ACHE, P2RX4, GRIN1, RBP4, ADRA2C, CNR1, THRA, THRB, OPRM1, MTNR1A, TRPV1, ADRA1D, CHRNB2, DPP4, EPHX2, DRD3, EDNRA, MCHR1, KDM1A, TADA2A, PDE4A, CHRM1, SLC18A2, CHEK2, ADRA2B, SIGMAR1, HNMT, MGLL, CHKA, SLC6A4, SLC6A9, ADRA1A, ADRA1B, CYP2J2, CYP19A1, PDE4D, TADA2B, FDFT1, PARP3, HTR5A, KCNQ1, DRD2, FKBP1A, CACNA1G, KCNH2, PDE4C, HTR2A, ICMT, OPRK1, ADRB2, MAOB, HTR2C, CTSD, PDE4B, HTR7, LTB4R2, CYP3A4, MPO, TACR1, CASR, HTR6, CHRNB4, HTR2B, REN, CTSK, SLC6A3, CYP2D6, KCNA3, MAPK9, ADRB1, HRH2, CLK1, DRD1
Column: 12672_2025_3995_MOESM3_ESM.xlsx-paroxetine-Allgene

Genes (103): CNR2, KCNA3, SLC6A3, SLC18A3, CYP19A1, CHRNA4, PDE4B, PDE4C, CHRNA3, THRA, EPHX2, PDE4A, ADRA1A, HNMT, RORC, ADRB1, HCRTR1, ADRB2, DRD4, HTR2A, CYP2J2, OPRK1, NOS2, HTR6, DRD2, KCNQ1, SIGMAR1, CHRM3, SLC6A9, TACR1, ACHE, MAOB, ADRA1D, ADRA2C, CHRM5, SLC6A4, CTSK, GALR1, HTR7, LSS, GRIN2B, OPRD1, CASR, PDE5A, DRD5, HTR2C, HTR1A, LTA4H, DRD1, CHRNB2, OPRM1, MEN1, HTR1D, HRH1, HCRTR2, REN, DRD3, DPP4, CCR1, ALOX15, PDE4D, CTSD, AKT1, ICMT, ABCB1, MAPK9, THRB, SLC6A2, MTNR1B, OPRL1, CHRM4, GRIN1, HSD17B2, P2RX4, FKBP1A, HRH3, EDNRA, HTR5A, KCNH2, ADRB3, CCR3, ADRA2B, FDFT1, CHKA, HTR2B, CHRM1, CHRNB4, MAOA, RBP4, MTNR1A, HTR1B, CYP2D6, SLC18A2, ACACB, HRH2, CNR1, EDNRB, ADRA2A, CACNA1G, CHRM2, TRPV1, ADRA1B, KDM1A
Column: 12672_2025_3995_MOESM3_ESM.xlsx-paroxetine-Swiss

Genes (23): EDNRA, SLC6A4, CHRM1, SLC6A2, CHRM5, KCNH2, PARP3, CYP1A2, SIGMAR1, LTB4R2, MPO, MGLL, MAOB, SLC6A3, CHRM3, CHRM2, REN, TACR1, CHRM4, GRK2, P2RX4, CYP2D6, CYP3A4
Column: 12672_2025_3995_MOESM3_ESM.xlsx-paroxetine-SEA

Genes (72): ADRA2A, DRD1, HTR1A, NTRK2, BCL2L1, WDR5, CCND1, TBXAS1, PIK3CD, HTR2A, SLC6A4, GSK3B, ADRA2C, RPS6KB1, HTR1D, CHRM4, SCD, FYN, NTRK1, GPR35, CCND2, ADRB2, ACACB, CCND3, HTR6, SCN5A, CSF1R, KCNH2, CNR2, CNR1, PIK3CG, MAPK7, SIRT3, HTR2C, ATP6V1B2, PIK3R1, BCL2, RAC1, SIRT2, PIK3CA, PGR, ALOX5, CHRM1, DRD3, HTR1B, PDPK1, NQO2, ADORA2A, TYK2, SIRT1, ADRA1A, ADRA1B, AADAT, AR, MST1R, AURKA, CDK4, DRD2, DRD5, SLC10A2, DPP4, TOP2A, MET, ABL1, ADRA2B, DRD4, ADORA2B, NR3C1, HTR7, MCL1, ADRA1D, MCHR1
Column: 12672_2025_3995_MOESM3_ESM.xlsx-levofloxacin-Allgene

Genes (65): ADORA2B, ADRA2C, NTRK2, SLC6A4, ALOX5, BCL2L1, KCNH2, CNR2, DRD2, MCL1, HTR1B, DRD1, TBXAS1, ADRA1A, MAPK7, AR, PIK3CD, CCND3, PIK3CA, CNR1, HTR2A, HTR1D, NQO2, SCN5A, ACACB, ADRA1D, SIRT2, ABL1, BCL2, NTRK1, PIK3R1, TOP2A, CHRM4, ADRA2B, ADRA1B, MCHR1, DRD3, CDK4, PGR, SIRT1, DRD4, GSK3B, HTR6, CCND2, NR3C1, ADORA2A, ADRA2A, HTR7, AADAT, AURKA, RPS6KB1, DPP4, SCD, CSF1R, HTR1A, SIRT3, CCND1, MET, CHRM1, PDPK1, SLC10A2, HTR2C, ADRB2, PIK3CG, MST1R
Column: 12672_2025_3995_MOESM3_ESM.xlsx-levofloxacin-Swiss

Genes (225): CHRM2, MB, COMT, KDM6B, HGFAC, SENP1, GRM6, CYP21A2, AKR1C2, ADORA3, STAT1, CHRM3, CA3, DBF4, GSTP1, TPMT, HSD17B1, PLA2G4B, PRKCZ, CASP9, ABCG2, TRPV1, CA12, PRKCG, KDR, SERPINE1, KLF5, RARG, ALB, SRC, MYLK, CA14, CTRB1, KDM4C, POLB, RARA, ABCD2, ABAT, FTO, MMP9, UTS2R, CHRM1, HSD17B3, LDLR, MIF, SHBG, PPIB, PCNA, ALOX5, DUS3L, COXFA4, PPID, BCL2L1, ESR2, FYN, BCHE, YARS1, DNMT1, CNR2, CA6, HNF4A, TAAR1, CES1, TYR, PARP15, PARP16, CES2, PIN4, ESRRG, GPR55, GABRA4, SRD5A2, KDM4E, MAX, CETP, TUBB1, GRK6, CA13, SENP6, PLIN5, PHOSPHO1, SLC6A4, APAF1, AR, ALDH5A1, SLC29A1, AKR1B1, CYP1A2, PLEC, MCL1, CDC7, LDHB, CA9, ELANE, AURKB, NNMT, PPIA, DNTT, TYRP1, CA2, ACHE, RORA, PRKCD, ADORA2B, SLC27A1, PTGS1, TRPM8, SLC47A1, TBXAS1, LNPEP, TLR9, CYP2C9, GABRB2, CA5B, PRKCA, XBP1, SLC6A3, CXCL12, CYP2C19, ALOX15, PTK2, FOS, ESRRB, LDHA, GABRA6, PTPN1, LCK, MITF, ALK, TERT, RIPK2, CHRNA5, MAOA, CA5A, GLB1, AXL, PRTN3, POLA1, PHLPP2, HRH3, PPARG, NR4A1, KDM4A, DAO, CACNA1D, PLIN1, DHODH, CTBP2, S1PR2, GABRB1, CDC25B, KDM6A, CTDSP1, AKR1C3, GPR35, KDM3A, HSP90AA1, ACR, KAT2A, CA1, PRSS1, CTSG, NEK2, SIGMAR1, KIF11, PTPRC, SMAD3, CA4, RAC1, PRKCH, NOD1, NLRP1, MGLL, ERBB3, ALDH2, FUT7, PTPN2, CYP19A1, UBE2N, ESR1, P2RY12, SLC22A2, LOXL2, RARB, KCNK2, MET, CLK1, AKR1B10, DPP4, CA7, ERN1, DHFR, PLA2G4A, AKR1C1, RBBP9, TYMS, DRD5, GSTM2, NMUR2, IGF1R, GABRG2, PRNP, FOLH1, GABRA2, PTGS2, HSPA1A, SLC6A2, SLC22A12, PABPC1, BACE1, CNR1, AHR, GALR3, PARP10, SCN8A, FDFT1, HKDC1, MAOB, HCAR2, CELA1, SQLE, STS, SENP7, TTR, CACNA1C
Column: 12672_2025_3995_MOESM3_ESM.xlsx-ethylparaben-Allgene

Genes (100): CA9, ACR, MET, KDM4C, AKR1C2, SRC, TYR, CA14, FDFT1, NEK2, LDHA, FUT7, CA3, ALK, UTS2R, HCAR2, CNR1, SLC6A3, ESR1, KDR, TBXAS1, ELANE, PTGS2, IGF1R, MAOB, STS, CA13, BACE1, CA5A, SLC29A1, GPR35, KDM4A, KDM6B, SLC6A2, ACHE, LCK, ERN1, TYMS, ALB, LDHB, TRPM8, AXL, TTR, FTO, CA5B, ALOX5, KDM4E, PPARG, BCL2L1, PRSS1, DPP4, PHLPP2, HGFAC, PTGS1, RARG, SQLE, KDM3A, SIGMAR1, CA7, SHBG, BCHE, POLB, TPMT, AKR1B1, PRKCD, AKR1C3, RARB, AKR1B10, DHFR, TUBB1, MCL1, ESR2, CA1, AURKB, PTPN2, PLA2G4A, SLC6A4, HSD17B1, CNR2, AR, COMT, RARA, CA4, SERPINE1, CA2, PRKCA, HRH3, FYN, PTPRC, TRPV1, CA6, PTK2, MAOA, AKR1C1, POLA1, PTPN1, DAO, SRD5A2, CA12, PLA2G4B
Column: 12672_2025_3995_MOESM3_ESM.xlsx-ethylparaben-Swiss

Genes (128): CA4, NR4A1, SLC27A1, DBF4, CACNA1C, SLC22A12, RARB, CXCL12, GABRB1, ADORA2B, CYP19A1, APAF1, SCN8A, CES2, DHODH, CA5B, RARA, CA9, PRTN3, PARP15, AKR1B1, SLC47A1, HGFAC, KAT2A, PHLPP2, PRKCZ, PLEC, GABRA6, GRM6, MAX, LNPEP, AKR1B10, PPIA, P2RY12, PRKCG, PRKCD, FOS, CACNA1D, ESRRB, PARP16, CYP2C9, GABRA4, CA1, MIF, HSP90AA1, CA3, CHRM2, LOXL2, NLRP1, NNMT, GRK6, CHRM1, ACR, CTBP2, PRSS1, ESR1, SENP1, STS, CA6, CA14, SENP7, PPIB, CES1, GSTP1, CA7, HSPA1A, KDM6A, MB, CA12, CDC7, MYLK, SENP6, DNTT, PPID, ALDH5A1, CLK1, CYP2C19, SLC22A2, HKDC1, UBE2N, PRNP, CETP, NMUR2, SERPINE1, HSD17B1, GPR55, PABPC1, CTRB1, MITF, CELA1, XBP1, NOD1, ESR2, COXFA4, CYP1A2, CTDSP1, KCNK2, MAOB, ALOX5, PHOSPHO1, ALDH2, FUT7, PARP10, GABRG2, CHRNA5, ADORA3, ELANE, ALOX15, ERBB3, CHRM3, STAT1, PIN4, CA2, LDLR, ABAT, YARS1, KLF5, GABRA2, GABRB2, ESRRG, PCNA, RBBP9, PRKCH, GLB1, TYR, SMAD3, GSTM2, HSD17B3
Column: 12672_2025_3995_MOESM3_ESM.xlsx-ethylparaben-SEA

Genes (200): PSMD13, PLAT, DHODH, CHRNA4, PTK2B, HDAC6, MMP1, ADRA2C, CA7, CA6, PCNA, PSMC6, CYP1A2, HDAC7, TGM2, F2, MITF, INSR, IDO1, HPRT1, HTR2A, PDK1, PLG, AURKA, CA14, BDKRB1, CASP9, TLR9, PSMD4, SLC22A3, CA13, FNTB, PLIN5, PSMD7, PSMC5, CDK5, F10, SMN2, CHRNB2, PSMD11, PRMT1, MMP2, RAF1, KLKB1, ESRRG, AOC3, KCNJ11, SIGMAR1, UQCRB, TSHR, NPY5R, DRD2, ADRM1, PLEC, KCNA5, PPID, CNR2, HTR1D, AR, PHLPP2, XBP1, HSD11B1, CNR1, CYP21A2, PARP1, ACR, GSK3A, CA1, HSP90AA1, ADRB1, ESR2, HTR1B, FNTA, SEM1, ALDH1A1, CA12, ADRA1A, HDAC3, NOX1, RBP4, KCNK3, TRPM8, GALR3, HTR6, KLK7, F13A1, HNF4A, ESRRB, PSMD6, SENP7, FEN1, STS, NEU3, MYOC, NQO2, HSD17B1, NAALAD2, MMP9, MB, ALPI, HTR7, SCN4A, RORA, NMUR2, YARS1, TBXAS1, SMN1, PSMC1, SREBF2, PSMC2, MIF, NR2E3, EPHX2, TRPV1, TERT, ERCC4, CA9, DRD4, CA4, CA5A, PSMD1, TAS1R3, NOS2, SLC22A1, SLC22A2, EPHX1, CDC25B, ASF1A, GFER, ELAVL1, PSMC4, AKR1C3, TAAR1, KDM3A, SOAT1, CELA1, STAT1, NLRP3, ESR1, GRM4, MTNR1B, CA5B, ACHE, HDAC8, AKR1C2, DRD3, HSD17B2, PRSS2, NOS3, MTNR1A, KCNMA1, FADS1, HDAC2, ELANE, PLA2G7, LTA4H, XDH, AHR, SRD5A1, LDLR, HSD17B3, MAOB, PLIN1, ERCC1, ABCG2, CA3, HTR5A, DUS3L, TOP1, HDAC4, ALDH5A1, ALOX15, CDK2, PSMD2, PARP14, NOS1, DNMT1, PLAU, HTR1A, ERBB2, PSMD8, VCAM1, ABAT, PSMC3, EGFR, CTBP2, CA2, TAS1R2, RIPK2, HDAC1, PSMD3, CXCR1, HTR3A, MGLL, PTPRC, KCNK9, PSMD12, GPR35, IGF1R, NCOR1
Column: 12672_2025_3995_MOESM3_ESM.xlsx-Acetaminophen-Allgene

Genes (102): HPRT1, DRD3, NPY5R, HDAC4, MB, PLAT, LTA4H, IGF1R, PTK2B, CA5B, HTR1A, INSR, CA7, HDAC8, KCNK9, HDAC3, KCNK3, STS, HDAC1, ELANE, CA6, TRPM8, MMP9, PDK1, KLKB1, HTR3A, KCNJ11, ACHE, PLEC, EGFR, CA1, CA3, NCOR1, ADRA2C, HSD11B1, MTNR1B, HSD17B1, CHRNB2, ALDH1A1, FNTA, CNR1, EPHX2, SCN4A, KCNMA1, F13A1, HTR1D, TBXAS1, ADRA1A, HDAC6, PHLPP2, MMP1, EPHX1, FADS1, HSD17B2, F10, SRD5A1, HTR1B, CHRNA4, CA2, DRD4, RBP4, PLAU, MGLL, HTR6, CA13, HTR2A, SOAT1, HDAC2, MTNR1A, TERT, PARP1, IDO1, KCNA5, TGM2, MMP2, MAOB, CXCR1, ADRB1, CA9, CA5A, TRPV1, ESR1, DRD2, SIGMAR1, HDAC7, F2, CYP1A2, CA4, HTR7, AR, ESR2, ALOX15, TOP1, PLG, CA12, ERBB2, HSP90AA1, CNR2, HTR5A, CA14, FNTB, NOS1
Column: 12672_2025_3995_MOESM3_ESM.xlsx-Acetaminophen-Swiss

Genes (97): LDLR, TAS1R2, KDM3A, CELA1, MMP2, GFER, SEM1, KLK7, ESRRG, FEN1, PPID, PLAT, ERCC1, CA12, IDO1, SMN1, MB, CA2, PSMD8, ACR, NLRP3, PCNA, CA1, MYOC, AKR1C3, MITF, DHODH, PLEC, PSMC6, SLC22A2, PSMD3, ALDH5A1, ALPI, TAS1R3, CA7, NMUR2, AKR1C2, PSMD4, PSMD12, CA5A, ABAT, PSMD13, NQO2, PRMT1, MIF, AOC3, ADRM1, ASF1A, SLC22A3, ELAVL1, SREBF2, ESRRB, PLAU, CA3, HSD17B3, NOS2, BDKRB1, SLC22A1, PSMC2, PLA2G7, NOX1, HSD17B1, ESR2, ALOX15, PSMC4, XDH, NOS3, PSMC1, CA9, PARP14, UQCRB, PSMD11, NEU3, PSMD2, STAT1, YARS1, PSMD6, AURKA, EPHX1, TSHR, CA14, PSMC5, MMP9, XBP1, NAALAD2, PSMD7, NOS1, EPHX2, CTBP2, ESR1, MMP1, TAAR1, PSMC3, SENP7, ERCC4, SMN2, PSMD1
Column: 12672_2025_3995_MOESM3_ESM.xlsx-Acetaminophen-SEA

Genes (117): ESR1, NR1H3, SLC6A2, NR1H2, ESRRB, CA1, SRC, HTR1A, HSD11B1, AKR1C3, ESR2, ABCC1, CYP2C19, SRD5A1, MET, POLA1, ALOX5, SLC6A4, FYN, ADORA3, HDAC6, SHBG, CA6, PIM2, AR, DPP8, CYP2C9, ABCC4, HTR2B, IGF1R, CA2, PTK2, ALOX5AP, SLC22A1, DPP9, HSD17B3, HDAC1, PGR, MPO, GRIN2B, SRD5A2, TRPV1, ESRRA, HTR7, EPHX2, NR3C2, SERPINA6, OPRD1, ADRA2B, CHRM2, SLC6A3, GPR55, HDAC3, CYP2D6, HSD17B1, CNR2, SIGMAR1, BRAF, CYP19A1, DRD5, NR1I3, DRD4, CYP1B1, DPP7, ADCY10, MMP13, TYR, ALK, SLC22A3, MYLK, NR3C1, SLC22A2, ALOX15, PTGFR, ALOX12, DPP4, HSD17B2, ADRA2C, OPRM1, KDR, PTGES, ADRB3, NR1I2, QPCT, MIF, SHH, ADRA2A, MMP2, LTB4R, BACE1, RPS6KA5, CNR1, CHRM1, CYP17A1, RAF1, HTR3A, ROCK2, POLB, NOS2, STS, TTR, PARP1, PIM3, HTR1B, AGTR1, FAP, DRD1, BRD4, CA4, GPER1, SLCO1B1, OPRK1, UGT2B7, NR1H4, CA9, HTR1E, GPR18
Column: 12672_2025_3995_MOESM3_ESM.xlsx-17α-Ethinylestradiol-Allgene

Genes (99): HTR3A, FAP, SLC6A4, DPP9, CA4, ESR1, BRAF, ROCK2, BACE1, AGTR1, OPRD1, STS, UGT2B7, CA1, ALOX12, MYLK, CHRM1, ADCY10, DRD1, ALK, SRC, NOS2, PIM3, SHBG, SLC22A2, RPS6KA5, HTR2B, BRD4, POLA1, HSD17B1, DPP7, ALOX5, HSD17B2, ALOX15, TRPV1, SLC6A2, POLB, CA2, HDAC1, MMP13, GPR18, IGF1R, PTGFR, GRIN2B, EPHX2, PTGES, ADRB3, MET, NR1H4, KDR, NR1H3, NR1I3, NR1H2, DPP8, SLC6A3, TYR, HDAC6, FYN, NR1I2, CHRM2, ALOX5AP, ESRRA, PGR, HDAC3, HTR1A, CA6, GPER1, MPO, CYP19A1, AKR1C3, CYP2C9, PARP1, DRD4, GPR55, NR3C1, ADRA2B, RAF1, AR, HTR7, PTK2, OPRM1, HTR1B, CYP17A1, CA9, ESR2, CYP2D6, ADORA3, LTB4R, CNR2, CYP2C19, PIM2, QPCT, CNR1, OPRK1, ESRRB, TTR, DPP4, MMP2, SHH
Column: 12672_2025_3995_MOESM3_ESM.xlsx-17α-Ethinylestradiol-Swiss

Genes (19): ESRRB, ABCC1, STS, SLC22A1, CYP19A1, SLC22A3, ESRRA, GPER1, SERPINA6, ADCY10, HSD17B1, ESR2, NR3C1, SLCO1B1, CYP1B1, ABCC4, ESR1, AKR1C3, SHBG
Column: 12672_2025_3995_MOESM3_ESM.xlsx-17α-Ethinylestradiol-SEA

Genes (26): HSD11B1, ADRA2A, OPRM1, NR3C2, SRD5A1, AR, HSD17B1, CYP19A1, NR3C1, ESR1, ADRA2B, DRD1, SRD5A2, PGR, HTR1E, MIF, STS, OPRK1, CYP17A1, ESR2, HSD17B3, SIGMAR1, DRD5, ADRA2C, CA6, ALOX15
Column: 12672_2025_3995_MOESM3_ESM.xlsx-17α-Ethinylestradiol-TargetNet

Genes (114): NR1I3, ADRA2B, ESR2, TACR2, RXRB, FYN, CNR1, DRD2, LTB4R, GPR18, SHBG, STS, CA9, PTK2, CA4, ATP12A, HSD17B3, ABCC1, RXRA, SLC6A2, COMT, EP300, CNR2, SLC22A1, ESR1, OPRK1, CHRM2, SLCO1B1, CHRM1, NR3C1, CYP24A1, CYP17A1, UGT2B7, HSD17B1, G6PD, SHH, DRD4, TYR, ALOX15, NR1I2, NR1H2, ADCY10, GPR55, ALK, GRIN2B, HDAC3, TRPV1, PTGFR, HTR1A, POLA1, ACHE, SRC, CA2, ALOX12, ADRA2A, RXRG, POLB, GRIN1, ADRB3, ADRA2C, ESRRA, CA6, HDAC6, ALOX5, CYP1B1, SIGMAR1, NR1H3, AR, CHRM4, DRD5, SRD5A2, NR1H4, DRD1, ABCC4, ADRA1A, CHRM3, PPARG, SLC22A2, SERPINA6, HTR2B, PTGS2, HSD17B2, SRD5A1, HTR2C, KAT2B, RPS6KA5, CYP19A1, CA1, TTR, SLC6A4, OPRM1, ADRB1, HTR5A, HTR7, AKR1C3, GPER1, ESRRB, OPRD1, SAE1, SLC6A3, PTGES, PGR, DRD3, NR3C2, ADORA3, CDK1, HTR1E, IGF1R, HTR6, HTR1B, SLC22A3, ALOX5AP, HDAC1, KDR
Column: 12672_2025_3995_MOESM3_ESM.xlsx-17β-estradiol-Allgene

Genes (99): OPRM1, TACR2, SLC6A3, EP300, GRIN2B, G6PD, ALK, CA9, TRPV1, HTR1B, SLC6A2, HDAC3, CHRM3, HTR1A, ADRB3, RXRB, DRD3, CHRM2, ALOX15, LTB4R, ACHE, CHRM1, SLC6A4, OPRD1, CNR2, CYP19A1, HSD17B2, PTGFR, NR1H4, ESRRA, IGF1R, HTR2B, CNR1, ADRB1, STS, COMT, SIGMAR1, NR3C1, ADRA2B, POLB, FYN, AKR1C3, CA6, CYP24A1, AR, ADORA3, GPR18, SHBG, GPER1, KAT2B, DRD2, KDR, SAE1, SLC22A2, POLA1, TYR, HSD17B3, PTK2, DRD4, ALOX5, NR1I2, RXRG, ADRA1A, CDK1, ADRA2A, ESR1, HTR2C, CA4, TTR, ADCY10, HDAC1, ESRRB, RXRA, ALOX5AP, GPR55, NR1H2, ESR2, HTR7, PPARG, ATP12A, NR1I3, PTGS2, PGR, HTR6, CYP17A1, PTGES, HSD17B1, ADRA2C, UGT2B7, CA2, NR1H3, CA1, SRC, HDAC6, SHH, RPS6KA5, OPRK1, ALOX12, DRD1
Column: 12672_2025_3995_MOESM3_ESM.xlsx-17β-estradiol-Swiss

Genes (25): SLC22A3, SHBG, ABCC4, SLC22A1, GRIN1, CYP1B1, ESR2, NR3C1, HSD17B1, AR, SRD5A1, ESRRA, SERPINA6, POLA1, ESR1, SLCO1B1, SLC6A4, AKR1C3, SRD5A2, STS, ADCY10, ABCC1, GPER1, ESRRB, CYP19A1
Column: 12672_2025_3995_MOESM3_ESM.xlsx-17β-estradiol-SEA

Genes (24): ESR1, ESR2, HSD17B3, OPRM1, DRD1, NR3C2, HSD17B1, SRD5A1, HTR1E, ADRA2C, ADRA2B, NR3C1, SIGMAR1, CHRM4, CA6, CYP19A1, SRD5A2, HTR5A, CYP17A1, OPRK1, STS, PGR, DRD5, AR
Column: 12672_2025_3995_MOESM3_ESM.xlsx-17β-estradiol-TargetNet

Paper: PMC12638549 (part 2 of 2)
